Paper: PMC9387775
Gene lists read by software from the paper's tables and supplementary files (Rummagene). Names were converted to human gene symbols, whatever the organism studied; row order is not kept.

Column: mmc6.xlsx-DeeProM_All_Drug-Unnamed_13
Caption: media, and the average replicate correlation (see STAR Methods for more details) (Figure 4A, **Table S5**)  Table S5. Drug-protein and CRISPR-protein association analysis, related to Figures 4 and 5
Genes (21): ABL1, ALK, AURKB, BCL2, BCL2L1, BRAF, EGFR, EPHB4, FLT3, KIT, LIMK1, MAP2K5, MAP3K7, MCL1, MET, PIK3CB, PIK3CD, PLK4, RARA, SCD5, TYMS

Column: mmc6.xlsx-DeeProM_All_CRISPR-Table_S5_Drug-protein_and_CRISPR-protein_association_analysis_Related_to_Figure_4_and_Figure_5
Caption: media, and the average replicate correlation (see STAR Methods for more details) (Figure 4A, **Table S5**)  Table S5. Drug-protein and CRISPR-protein association analysis, related to Figures 4 and 5
Genes (62): ACSL4, AGPAT1, ASCL1, ATOH1, ATP6V0E1, BCL2, CCND3, CCNE1, CFAP300, CRTC3, DOCK2, DOCK5, EBF1, ERBB3, ESR1, FERMT1, FGFR1, FLI1, FOXA1, GAB1, GATA3, GCLC, HAND2, HNF1A, HNF1B, IRF8, ISL1, ITSN2, KIDINS220, KLF5, LDB1, LRP8, MDM4, MEF2B, MEF2C, MEF2D, MYB, MYCN, PAX5, PHOX2A, PHOX2B, POU2AF1, PPM1D, RUNX1, SEC23B, SIAH2, SOX10, SOX11, SPDEF, SPI1, STAT3, TCF3, TFAP2A, TFAP2C, TMEM164, TP63, TRAF7, TTC7A, UBR1, XPR1, YWHAQ, ZEB2

Column: mmc6.xlsx-DeeProM_All_CRISPR-Unnamed_1
Caption: media, and the average replicate correlation (see STAR Methods for more details) (Figure 4A, **Table S5**)  Table S5. Drug-protein and CRISPR-protein association analysis, related to Figures 4 and 5
Genes (2398): AARSD1, AASDHPPT, ABCC1, ABCC3, ABCD1, ABCD3, ABCE1, ABCF1, ABCF2, ABHD10, ABHD11, ABHD14B, ABHD16A, ABI2, ABLIM1, ABLIM3, ACAA1, ACAA2, ACACA, ACAD9, ACADM, ACADSB, ACADVL, ACAT1, ACAT2, ACBD5, ACLY, ACOT7, ACOT9, ACOX1, ACP1, ACSF2, ACSL1, ACSL3, ACSL4, ACSL5, ACTBL2, ACTL6A, ACTN1, ACTN4, ACTR1A, ACY1, ACYP1, ADAM10, ADD1, ADD2, ADD3, ADGRE5, ADGRL2, ADH5, ADNP, ADRM1, ADSL, AFG3L2, AGAP3, AGFG1, AGK, AGPS, AGR2, AGRN, AHCTF1, AHCY, AHDC1, AHNAK, AHSA1, AIDA, AIF1L, AIFM1, AIP, AK1, AK2, AK3, AK4, AKAP1, AKAP12, AKAP17A, AKAP8, AKR1A1, AKR1B1, AKR1B10, AKR1C3, AKR7A2, AKT1S1, ALDH16A1, ALDH18A1, ALDH2, ALDH3A2, ALDH4A1, ALDH6A1, ALDH9A1, ALDOA, ALDOC, ALG1, ALG5, ALYREF, AMACR, AMDHD2, AMPD2, ANK3, ANO1, ANP32A, ANP32B, ANP32E, ANTXR2, ANXA1, ANXA11, ANXA2, ANXA4, ANXA5, ANXA6, ANXA7, AP1B1, AP1G1, AP1M1, AP1M2, AP1S1, AP2A1, AP2B1, AP2M1, AP2S1, APEH, APEX1, API5, APRT, ARAP1, ARCN1, ARF4, ARFGAP2, ARFIP1, ARFIP2, ARGLU1, ARHGAP1, ARHGAP17, ARHGAP45, ARHGDIA, ARHGEF1, ARHGEF2, ARID1B, ARID2, ARID3B, ARIH2, ARL15, ARL2, ARL3, ARMCX2, ARMCX3, ARPC1B, ARPIN, ARPP19, ARVCF, ASAH1, ASB6, ASF1B, ASH2L, ASPH, ASPSCR1, ASS1, ATAD1, ATAD3A, ATAD3B, ATG3, ATIC, ATL3, ATOX1, ATP1A1, ATP1B1, ATP1B3, ATP2A2, ATP5F1A, ATP5F1B, ATP5F1C, ATP5F1D, ATP5IF1, ATP5ME, ATP5MG, ATP5PB, ATP5PD, ATP5PO, ATP6AP2, ATP6V0A1, ATP6V1A, ATP6V1B2, ATP6V1C1, ATP6V1E1, ATP6V1F, ATP6V1G1, ATP6V1H, ATP7A, ATXN10, ATXN2, ATXN2L, AXL, B3GALT6, BAG2, BAG3, BAG6, BAIAP2, BAIAP2L1, BAX, BAZ1A, BAZ1B, BCAM, BCAP31, BCAS2, BCAT1, BCCIP, BCKDHA, BCLAF1, BCR, BCS1L, BDH2, BICD2, BID, BLVRA, BLVRB, BNIP1, BPNT1, BRD3, BRD4, BRIX1, BRK1, BROX, BSG, BTF3, BTF3L4, BUB3, BUD23, BYSL, C12orf57, C1orf122, C8orf82, CACNA2D1, CACYBP, CAD, CALB2, CALD1, CALR, CALU, CAMK2D, CAND1, CANT1, CANX, CAP1, CAPG, CAPN1, CAPN2, CAPNS1, CAPRIN1, CAPZA2, CAPZB, CARHSP1, CASK, CASP3, CASP7, CAST, CAT, CAV1, CAV2, CAVIN1, CAVIN2, CBFB, CBR1, CBX1, CBX5, CBX8, CCAR2, CCDC124, CCDC134, CCDC167, CCDC43, CCDC6, CCDC86, CCNB2, CCS, CCT2, CCT3, CCT4, CCT5, CCT6A, CCT7, CCT8, CD109, CD2AP, CD2BP2, CD44, CD47, CD9, CD99, CDA, CDC16, CDC20, CDC23, CDC37, CDC42, CDC50A, CDC5L, CDCA2, CDCP1, CDH2, CDH3, CDH6, CDK1, CDK2, CDK5, CDK5RAP3, CDK6, CDK9, CDKN2C, CDV3, CEACAM1, CEACAM5, CEBPB, CELF1, CENPH, CENPU, CENPV, CENPX, CEP170, CEP44, CETN2, CFDP1, CFL1, CFL2, CGGBP1, CGN, CHAMP1, CHCHD3, CHD4, CHERP, CHMP4A, CHP1, CHTOP, CIAO1, CIAO2A, CIAO2B, CIAPIN1, CIRBP, CKAP5, CKB, CKMT1A, CLASP1, CLASP2, CLCC1, CLIC1, CLIC4, CLPB, CLPTM1, CLTA, CLTB, CLTCL1, CLUH, CMAS, CMBL, CMPK1, CNBP, CNDP2, CNN2, CNN3, CNOT1, CNOT12, CNOT2, CNOT3, CNP, CNRIP1, CNTNAP1, COA3, COASY, COG2, COG4, COG5, COL17A1, COL1A1, COL1A2, COL7A1, COLGALT1, COMT, COPA, COPB1, COPB2, COPE, COPG1, COPG2, COPS2, COPS3, COPS4, COPS5, COPS6, COPS7B, COPS8, COPZ1, COQ9, CORO1A, CORO1B, CORO1C, CORO2A, COTL1, COX16, COX4I1, COX5A, COX5B, COX6B1, COX6C, COX7A2, COX7A2L, COX7C, CPNE1, CPNE3, CPOX, CPSF1, CPSF6, CPT2, CPVL, CRABP1, CRABP2, CRAT, CRIP2, CRIPT, CRK, CRKL, CRMP1, CROCC, CRTAP, CRYAB, CRYZ, CSDE1, CSE1L, CSK, CSNK1A1, CSNK1E, CSNK2B, CSRP1, CSTB, CSTF2, CSTF3, CTBP1, CTBP2, CTCF, CTDP1, CTNNA1, CTNNB1, CTNNBL1, CTNND1, CTPS1, CTR9, CTSA, CTSB, CTSD, CTSH, CTSL, CUL1, CUL3, CUL4B, CUTA, CWC27, CYB5A, CYB5B, CYC1, CYP27A1, DAGLB, DAZAP1, DBI, DBN1, DBNL, DBT, DCAF7, DCBLD2, DCK, DCTN1, DCTN2, DCTN3, DCTN4, DCTPP1, DCXR, DDAH1, DDAH2, DDB1, DDI2, DDOST, DDR1, DDRGK1, DDX1, DDX17, DDX18, DDX21, DDX24, DDX27, DDX3X, DDX42, DDX46, DDX47, DDX5, DDX50, DDX51, DDX56, DDX6, DDX60, DECR1, DECR2, DENR, DGKA, DHRS7, DHRS7B, DHTKD1, DHX15, DHX16, DHX30, DIABLO, DIAPH1, DIS3, DKC1, DLD, DLG1, DLST, DMAC2L, DNAJA1, DNAJA2, DNAJA3, DNAJB11, DNAJC10, DNAJC11, DNAJC13, DNAJC15, DNAJC17, DNAJC19, DNAJC2, DNAJC3, DNAJC7, DNAJC8, DNAJC9, DNASE2, DNM1L, DNM2, DNMT1, DNPH1, DOCK7, DOHH, DPH5, DPP3, DPP4, DPP7, DPY30, DPYD, DPYSL2, DPYSL3, DPYSL4, DPYSL5, DR1, DRAP1, DSC3, DSG2, DSP, DSTN, DTD1, DTNBP1, DTYMK, DUSP3, DUT, DYNC1H1, DYNC1I2, DYNC1LI1, DYNC1LI2, DYNC2H1, DYNLT1, EARS2, EBNA1BP2, ECE1, ECHS1, ECI1, ECM1, ECPAS, ECT2, EDC3, EDF1, EEA1, EEF1B2, EEF1D, EEF2, EFNB1, EFTUD2, EGFR, EHD4, EHMT1, EIF1AX, EIF2AK2, EIF2B3, EIF2S1, EIF2S2, EIF3A, EIF3B, EIF3D, EIF3E, EIF3F, EIF3G, EIF3H, EIF3I, EIF3J, EIF3K, EIF3L, EIF3M, EIF4A1, EIF4A2, EIF4A3, EIF4B, EIF4E, EIF4G1, EIF4G2, EIF4H, EIF5, EIF5A, EIF5B, EIF6, EIPR1, ELAVL1, ELF1, ELOB, ELOC, EMC1, EMC10, EMC2, EMC3, EMC4, EMC7, EMC8, EMD, EMG1, EML4, ENAH, ENO1, ENO2, ENOPH1, ENSA, ENY2, EPB41L1, EPB41L2, EPCAM, EPPK1, EPS15L1, ERAP1, ERBB2, ERBIN, ERCC6, ERGIC1, ERGIC3, ERLEC1, ERLIN1, ERLIN2, ERMP1, ERO1A, ERP29, ERP44, ESD, ESF1, ESYT1, ESYT2, ETF1, ETFA, ETFB, ETHE1, EWSR1, EXD2, EXOC3, EXOC6B, EXOSC3, EXOSC8, F11R, FAAH, FAF1, FAH, FAM107B, FAM120A, FAM162A, FAM3A, FAM3C, FAM50A, FARSA, FARSB, FASN, FASTKD4, FBL, FBLIM1, FBLL1, FBP1, FCGRT, FDPS, FDX1, FDXR, FEN1, FERMT1, FKBP11, FKBP1A, FKBP2, FKBP3, FKBP4, FKBP5, FKBP8, FKBP9, FLII, FLNA, FLNB, FLNC, FLOT1, FLOT2, FLYWCH2, FNBP1, FOXK1, FOXK2, FRG1, FSCN1, FTO, FTSJ3, FUBP1, FUCA1, FUS, FUT8, FXR1, FXR2, G3BP1, G3BP2, G6PD, GAA, GABARAPL2, GALE, GALNT2, GALNT6, GANAB, GAPDH, GART, GATAD2A, GATAD2B, GBA1, GBP1, GCFC2, GCN1, GDAP1, GDI1, GDI2, GEMIN5, GFM1, GFPT1, GFUS, GGCT, GGCX, GGH, GHITM, GIGYF2, GINS1, GINS2, GINS3, GIPC1, GIT1, GJA1, GLE1, GLG1, GLO1, GLOD4, GLRX3, GLS, GLTP, GLUD1, GLYR1, GM2A, GMDS, GMFB, GMPPB, GMPS, GNA13, GNAI1, GNAI2, GNAI3, GNAO1, GNB1, GNG10, GNG12, GNG2, GNL1, GNL2, GNL3, GNL3L, GNPNAT1, GNS, GOLGA2, GOLGA3, GOLGA5, GOLGB1, GOT1, GOT2, GPATCH8, GPC1, GPC6, GPD1L, GPD2, GPHN, GPI, GPKOW, GPN1, GPNMB, GPRC5A, GPRIN1, GPS1, GPSM1, GPX1, GPX7, GPX8, GRB2, GRHPR, GRK2, GRPEL1, GRSF1, GRWD1, GSK3B, GSKIP, GSN, GSPT1, GSR, GSS, GSTK1, GSTO1, GTF2E2, GTF2I, GTF3C1, GTF3C3, GTF3C4, GTF3C5, GTPBP1, GTSE1, GUK1, HADH, HADHA, HAGH, HAUS8, HAX1, HCCS, HCFC1, HCLS1, HDAC1, HDAC2, HDGF, HDGFL2, HDGFL3, HDHD3, HDHD5, HDLBP, HEATR1, HEBP1, HEBP2, HECTD3, HELLS, HEXA, HEXB, HGS, HIBADH, HIBCH, HINT1, HKDC1, HLA-A, HLA-E, HM13, HMG20A, HMGA1, HMGB1, HMGB2, HMGB3, HMGCL, HMGCS1, HMGN1, HMGN2, HMOX1, HMOX2, HNRNPA0, HNRNPA1, HNRNPA2B1, HNRNPAB, HNRNPD, HNRNPDL, HNRNPF, HNRNPH1, HNRNPH3, HNRNPK, HNRNPLL, HNRNPM, HNRNPU, HNRNPUL2, HP1BP3, HPF1, HPRT1, HSD17B10, HSD17B11, HSD17B12, HSD17B4, HSD17B8, HSDL2, HSP90AA1, HSP90AB1, HSP90B1, HSPA4, HSPA5, HSPA8, HSPA9, HSPB1, HSPB8, HSPBP1, HSPD1, HSPE1, HSPG2, HSPH1, HTATIP2, HUWE1, IARS2, IDE, IDH1, IDH2, IDH3A, IDH3B, IDH3G, IDI1, IFIT3, IGF1R, IGF2BP1, IGF2BP2, IGFBP7, IGSF8, IKBIP, ILF2, ILF3, ILKAP, IMMT, IMP3, IMPA1, IMPDH1, IMPDH2, INA, INF2, IPO4, IPO5, IPO7, IPO9, IQGAP1, IRGQ, ISOC1, ISOC2, IST1, ISY1, ITGA2, ITGA3, ITGA4, ITGA5, ITGA6, ITGAV, ITGB1, ITGB4, ITGB5, ITGB8, ITPA, ITPR3, ITPRID2, ITSN1, IVD, IWS1, JAM3, JPT1, JPT2, JUN, JUNB, JUP, KANK1, KANK2, KAT7, KCTD12, KDM1A, KDSR, KEAP1, KGD4, KHDRBS1, KHSRP, KIAA1217, KIAA1671, KIF11, KIF1A, KIF21A, KIF22, KIF2A, KIF4A, KIF5B, KIF5C, KIFC3, KIRREL1, KLC1, KMT2A, KMT2D, KPNA2, KPNA6, KPNB1, KRR1, KRT13, KRT14, KRT16, KRT17, KRT18, KRT19, KRT5, KRT6A, KRT7, KRT8, KTN1, L1CAM, L2HGDH, LACTB, LAD1, LAMA5, LAMB2, LAMB3, LAMC2, LAMP1, LAMP2, LAMTOR1, LAMTOR3, LANCL1, LAP3, LARP1, LARP4, LARP4B, LARP7, LASP1, LBR, LCLAT1, LCN2, LDHA, LDHB, LEMD2, LEMD3, LGALS1, LGALS3, LGALS3BP, LGMN, LIG3, LIMA1, LLPH, LMAN1, LMAN2, LMCD1, LMNA, LMNB2, LMO7, LONP1, LPCAT1, LPCAT2, LRBA, LRPAP1, LRPPRC, LRRC40, LRRC47, LRRC8A, LRSAM1, LSG1, LSM1, LSM12, LSM14B, LSM2, LSM3, LSM6, LSM7, LSR, LTA4H, LTN1, LUC7L, LUC7L2, LUC7L3, LUZP1, LXN, LYAR, LYN, LYRM2, LZIC, MACF1, MACROD1, MAD2L1, MAFG, MAGED2, MAIP1, MAN2A1, MAP1B, MAP2, MAP3K20, MAP3K7, MAP4, MAPK1, MAPK14, MAPK3, MAPRE1, MARCKS, MARCKSL1, MAT2A, MAT2B, MATN2, MATR3, MBD2, MBD3, MBLAC2, MCCC1, MCCC2, MCM2, MCM3, MCM4, MCM5, MCM6, MCM7, MCMBP, MCRIP1, MCU, MDC1, MDH1, ME2, MECR, MED14, MEF2D, MELTF, MESD, MET, METAP1, METAP2, METTL1, MGME1, MIA2, MIA3, MICAL1, MIEN1, MIF, MINPP1, MIOS, MIPEP, MISP, MKI67, MKRN2, MLEC, MLF2, MLPH, MOCS3, MOGS, MORC2, MORF4L2, MOSPD2, MOXD1, MPHOSPH10, MPI, MPP7, MPRIP, MPST, MRGBP, MRPL1, MRPL11, MRPL13, MRPL18, MRPL2, MRPL22, MRPL23, MRPL27, MRPL34, MRPL43, MRPL48, MRPL49, MRPL53, MRPL58, MRPS14, MRPS15, MRPS17, MRPS2, MRPS22, MRPS26, MRPS27, MRPS31, MRPS33, MRPS34, MRPS35, MRPS5, MRPS6, MRPS7, MRRF, MSH2, MSH6, MSI2, MSL1, MSN, MT-CO2, MTA1, MTAP, MTCH2, MTERF3, MTFR1L, MTHFD1, MTHFD1L, MTIF2, MTMR1, MTNAP1, MTPN, MTREX, MTX1, MUL1, MVB12A, MVP, MYBBP1A, MYEF2, MYH10, MYH14, MYH9, MYL6, MYO18A, MYO1B, MYO1C, MYO1D, MYO5A, MYO5B, MYO6, MYOF, NAA10, NAA15, NAA30, NAA50, NACA, NADK2, NAE1, NAGK, NANS, NAP1L1, NAP1L4, NAPA, NAPG, NAPRT, NASP, NAT10, NAXE, NCAM1, NCAPD2, NCAPH, NCBP1, NCBP2, NCDN, NCEH1, NCK2, NCLN, NCOA7, NCS1, NCSTN, NDC1, NDUFA10, NDUFA12, NDUFA13, NDUFA2, NDUFA6, NDUFA7, NDUFB10, NDUFB2, NDUFB4, NDUFB7, NDUFB8, NDUFB9, NDUFS1, NDUFS5, NDUFS6, NDUFS7, NDUFS8, NDUFV1, NDUFV2, NECTIN1, NECTIN2, NECTIN4, NEDD4L, NEDD8, NEK7, NEK9, NELFCD, NES, NEXN, NFATC2, NFIB, NFS1, NFU1, NFYB, NGDN, NHERF1, NHERF2, NHLRC2, NHP2, NIF3L1, NIFK, NIP7, NIPSNAP2, NIT1, NIT2, NKRF, NLN, NME1, NME2, NMT1, NNT, NOAZFP, NOB1, NOC2L, NOC3L, NOC4L, NOL10, NOL6, NOL9, NOLC1, NONO, NOP10, NOP14, NOP16, NOP2, NOP56, NOP58, NOSIP, NPEPPS, NPLOC4, NPM3, NPTN, NQO1, NR2C2AP, NRCAM, NRF1, NSA2, NSDHL, NSF, NSFL1C, NSMCE1, NSUN2, NT5DC3, NTMT1, NTPCR, NUBP2, NUCB1, NUCB2, NUCKS1, NUCLEOLIN, NUDC, NUDT1, NUDT16L1, NUDT3, NUDT5, NUDT8, NUFIP2, NUMA1, NUMB, NUP107, NUP133, NUP153, NUP155, NUP160, NUP188, NUP205, NUP35, NUP37, NUP85, NUP93, NUP98, NUTF2, OAT, OBSL1, OFD1, OGA, OGDH, OGFR, OGT, OLA1, OPA1, OPA3, OS9, OSBP, OSBPL8, OSBPL9, OTUB1, OXA1L, OXLD1, OXSR1, P3H1, P3H3, P3H4, P4HA1, P4HA2, P4HB, PA2G4, PABPC1, PABPN1, PACS1, PACSIN2, PACSIN3, PAFAH1B1, PAFAH1B2, PAFAH1B3, PAICS, PAIP1, PAK2, PAK4, PALM, PALM2AKAP2, PAM, PAM16, PAPOLA, PAPSS1, PARD6B, PARK7, PARP1, PARP4, PARVA, PATL1, PAXX, PBDC1, PBRM1, PC, PCBD1, PCBP1, PCBP2, PCBP3, PCCB, PCID2, PCK2, PCMT1, PCNA, PCNP, PCYOX1, PCYT2, PDAP1, PDCD11, PDCD2, PDCD4, PDCD5, PDCD6IP, PDCL, PDE12, PDHA1, PDHB, PDHX, PDIA3, PDIA4, PDIA5, PDIA6, PDLIM1, PDLIM5, PDLIM7, PDP1, PDPR, PDS5A, PDSS2, PDXDC1, PDXK, PDXP, PDZD11, PEA15, PEBP1, PELP1, PES1, PEX19, PFAS, PFDN1, PFDN2, PFDN4, PFDN5, PFDN6, PFKM, PFKP, PFN1, PFN2, PGAM1, PGAM5, PGD, PGK1, PGM3, PGP, PHAX, PHB1, PHB2, PHC2, PHF14, PHF6, PHGDH, PHLDB1, PHPT1, PHYH, PICALM, PIGS, PIN1, PIP4K2B, PIP4P1, PIR, PITPNB, PITRM1, PKM, PKP1, PKP2, PKP3, PLAA, PLCD3, PLCH1, PLD3, PLEC, PLEKHA5, PLEKHA6, PLEKHF2, PLIN3, PLOD1, PLOD2, PLOD3, PLPBP, PLRG1, PLS1, PLSCR3, PLXNA1, PLXNB2, PML, PMPCA, PMPCB, PMVK, PNISR, PNN, PNP, PNPO, PNPT1, PODXL2, POF1B, POFUT1, POGZ, POLD1, POLDIP2, POLDIP3, POLE3, POLR2A, POLR2B, POLR2C, POLR2H, POLR3D, POLRMT, PON2, POR, PPA1, PPA2, PPAN, PPAT, PPFIA1, PPIA, PPIB, PPID, PPIE, PPIF, PPIH, PPIL2, PPM1A, PPM1F, PPM1G, PPME1, PPP1CB, PPP1R12A, PPP1R14B, PPP1R2, PPP1R7, PPP1R9B, PPP2CA, PPP2R1A, PPP2R5D, PPP2R5E, PPP4R1, PPP5C, PPP6C, PPP6R2, PPT1, PQBP1, PRDX1, PRDX2, PRDX4, PRDX6, PREB, PRKAR1A, PRKAR2A, PRKCA, PRKCSH, PRKRA, PRMT5, PRODH, PRPF19, PRPF31, PRPF40A, PRPF6, PRPF8, PRPS1, PRPSAP2, PRRC1, PRRC2A, PRRC2B, PRRC2C, PRXL2A, PSAT1, PSIP1, PSMA1, PSMA2, PSMA3, PSMA4, PSMA5, PSMA6, PSMA7, PSMB1, PSMB10, PSMB2, PSMB3, PSMB4, PSMB5, PSMB6, PSMB7, PSMB9, PSMC1, PSMC2, PSMC3, PSMC4, PSMC5, PSMC6, PSMD1, PSMD11, PSMD12, PSMD13, PSMD14, PSMD2, PSMD3, PSMD4, PSMD5, PSMD6, PSMD7, PSMD8, PSMD9, PSME1, PSME2, PSME3, PTBP1, PTBP3, PTCD3, PTDSS2, PTGES, PTGES2, PTGES3, PTGFRN, PTGR1, PTGS2, PTMA, PTMS, PTP4A2, PTPA, PTPN1, PTPN11, PTPN6, PTPRA, PTPRF, PTPRG, PTPRJ, PTRH2, PUDP, PUF60, PUM1, PUM3, PUS7, PVR, PWP1, PYCARD, PYCR1, PYGB, PYM1, QDPR, QKI, QNG1, RAB10, RAB11B, RAB11FIP1, RAB12, RAB13, RAB14, RAB1A, RAB1B, RAB23, RAB25, RAB27A, RAB2A, RAB31, RAB32, RAB38, RAB3B, RAB3D, RAB43, RAB5A, RAB5B, RAB5C, RAB6A, RAB7A, RAB8A, RAB9A, RABEPK, RABL6, RACK1, RAD21, RAD23A, RAD23B, RAE1, RAI14, RALB, RALY, RALYL, RAN, RANBP1, RANBP3, RANGAP1, RAP1GDS1, RAP2B, RARS2, RBBP4, RBBP5, RBM10, RBM12, RBM12B, RBM14, RBM15, RBM17, RBM22, RBM25, RBM26, RBM28, RBM3, RBM34, RBM39, RBM4, RBM47, RBM8A, RBMX, RBP1, RCC1, RCC2, RCN1, RCN2, RCN3, RCOR3, RDH10, RDH11, RDH13, RDX, RECQL, REEP5, REEP6, RELL1, REPS1, REXO2, REXO4, RFC2, RFC3, RFC4, RFX5, RGS10, RHEB, RHOC, RHOD, RHOG, RIC8A, RING1, RIOX1, RMDN1, RMDN3, RMND1, RNASEH2A, RNASEH2B, RNASEH2C, RNF169, RNF2, RNF214, RNH1, RNPEP, RNPS1, RO60, RPA1, RPA2, RPA3, RPAP1, RPF2, RPL10, RPL10A, RPL11, RPL12, RPL13, RPL14, RPL17, RPL19, RPL21, RPL22, RPL23, RPL23A, RPL24, RPL27A, RPL28, RPL29, RPL30, RPL31, RPL32, RPL34, RPL35, RPL36, RPL4, RPL5, RPL7, RPL7L1, RPL8, RPL9, RPLP0, RPLP1, RPLP2, RPN1, RPN2, RPRD1A, RPRD2, RPS10, RPS11, RPS12, RPS13, RPS14, RPS16, RPS17, RPS18, RPS19, RPS2, RPS20, RPS21, RPS23, RPS25, RPS26, RPS27, RPS27L, RPS28, RPS29, RPS3, RPS3A, RPS4X, RPS5, RPS6, RPS7, RPS8, RPSA, RRAS, RRAS2, RRBP1, RRM2, RRP15, RRP1B, RRP7A, RRP9, RRS1, RSF1, RSL1D1, RSL24D1, RSU1, RTCA, RTCB, RTF1, RTN4, RTRAF, RUFY3, RUVBL1, RUVBL2, S100A13, S100A14, S100A16, S100A2, S100A4, S100A6, SAAL1, SACK1B, SACK1H, SAE1, SAFB, SAFB2, SAMD1, SAMHD1, SAP18, SAP30BP, SARM1, SARNP, SARS2, SART1, SART3, SATB2, SBDS, SCAMP2, SCAMP3, SCARB1, SCARB2, SCCPDH, SCFD1, SCML2, SCO1, SCPEP1, SCRN1, SDC1, SDC4, SDCBP, SDF2L1, SDF4, SDHA, SDHB, SEC13, SEC16A, SEC22B, SEC23A, SEC23B, SEC23IP, SEC24A, SEC24B, SEC24C, SEC31A, SEC61B, SEC62, SEH1L, SELENBP1, SELENOH, SELENOO, SEMA3C, SEPHS1, SERBP1, SERF2, SERPINB1, SERPINB2, SERPINB5, SERPINB6, SERPINH1, SF1, SF3B1, SF3B6, SFXN1, SFXN2, SGTA, SH3BGRL, SH3BGRL3, SH3GL1, SH3GLB1, SHTN1, SIAE, SIL1, SINHCAF, SIPA1, SIRT5, SKIC2, SKIC8, SKP1, SLAIN2, SLC12A2, SLC16A1, SLC1A4, SLC1A5, SLC25A12, SLC25A13, SLC25A24, SLC25A3, SLC25A4, SLC25A5, SLC27A4, SLC2A1, SLC30A1, SLC39A10, SLC39A11, SLC39A14, SLC3A2, SLC7A1, SLC7A5, SLIRP, SLK, SLTM, SMAP1, SMARCA4, SMARCA5, SMARCB1, SMARCC1, SMARCD1, SMARCE1, SMC1A, SMC1B, SMC2, SMC3, SMC4, SMNDC1, SMPD4, SMPDL3B, SMS, SMU1, SMYD3, SMYD5, SNAP23, SNCA, SND1, SNRNP40, SNRNP70, SNRPA1, SNTB2, SNU13, SNW1, SNX1, SNX12, SNX18, SNX2, SNX27, SNX3, SNX4, SNX6, SON, SORD, SORT1, SPAG9, SPC24, SPCS2, SPCS3, SPECC1, SPR, SPRY4, SPTAN1, SPTBN1, SPTLC1, SQSTM1, SRGAP2, SRI, SRM, SRP14, SRP54, SRP68, SRP72, SRP9, SRPK2, SRPRA, SRPRB, SRRT, SRSF1, SRSF11, SRSF3, SRSF4, SRSF7, SSB, SSBP1, SSR1, SSR3, SSR4, SSRP1, ST14, STAMBP, STARD10, STAU2, STIM1, STIP1, STK11IP, STMN1, STOML2, STRAP, STRBP, STRN3, STT3A, STUB1, STX12, STX16, STX5, STX6, STX7, STXBP1, STXBP2, STXBP3, SUB1, SUCLA2, SUCLG1, SUCLG2, SUGP2, SUGT1, SUMF1, SUMF2, SUMO1, SUN1, SUN2, SUPT16H, SUPT4H1, SUPT5H, SVIL, SWAP70, SYAP1, SYNE1, SYNE2, SYNGR2, SYNJ2BP, SYNM, SYT1, SYTL2, TACSTD2, TAF10, TAF15, TAGLN2, TALDO1, TAPBP, TARDBP, TATDN1, TBC1D10B, TBC1D4, TBCA, TBCB, TBCC, TBCD, TBL2, TBL3, TCEA1, TCERG1, TCF12, TCF25, TCOF1, TCP1, TECR, TENM3, TERF2IP, TFAM, TFCP2, TFRC, TGFBI, TGOLN2, THEM6, THOC1, THOC6, THOP1, THRAP3, THUMPD1, THYN1, TIA1, TIMCC, TIMELESS, TIMM13, TIMM44, TIMM50, TIMM8A, TIMM9, TINAGL1, TIPIN, TIPRL, TJP1, TJP2, TJP3, TK1, TKFC, TKT, TLN1, TM9SF3, TM9SF4, TMA16, TMCO1, TMED1, TMED10, TMED4, TMED7, TMED9, TMEM109, TMEM192, TMEM214, TMEM245, TMEM43, TMOD1, TMOD3, TMSB10, TMSB4X, TMT1B, TMTC3, TMX1, TMX2, TMX3, TNFAIP2, TNFRSF10A, TNPO1, TNPO2, TOLLIP, TOMM20, TOMM5, TOMM70, TOP2A, TOP2B, TOR1A, TOR1AIP1, TOR1AIP2, TOX4, TP53BP1, TP53I3, TPBG, TPD52, TPD52L2, TPI1, TPM2, TPM3, TPM4, TPP1, TPP2, TPR, TPRN, TPT1, TPX2, TRA2B, TRAP1, TRAPPC3, TRAPPC8, TRIM24, TRIM25, TRIM28, TRIM29, TRIM3, TRIO, TRIOBP, TRIP6, TRIR, TRMT1, TRMT10C, TRMT112, TRMT1L, TRMT6, TRPV2, TRUB1, TSFM, TSG101, TSLIG3A, TSLIG3B, TSN, TSPYL1, TST, TSTD1, TTC1, TTLL12, TTYH3, TUBA1C, TUBB, TUBB2B, TUBB3, TUBB4B, TUBB6, TUBGCP3, TUFM, TWF1, TWF2, TXLNA, TXN, TXNDC12, TXNDC17, TXNDC5, TXNIP, TXNL1, TXNRD1, TYMP, U2AF2, U2SURP, UAP1, UAP1L1, UBA1, UBA2, UBA6, UBAC2, UBAP2, UBAP2L, UBE2A, UBE2C, UBE2H, UBE2I, UBE2K, UBE2L3, UBE2M, UBE2N, UBE2O, UBE2S, UBE2T, UBE2V1, UBE2V2, UBE4A, UBL5, UBQLN1, UBQLN2, UBQLN4, UBR4, UBR5, UBXN1, UBXN4, UBXN7, UCHL1, UCHL5, UCK2, UFC1, UFD1, UFL1, UFM1, UGDH, UGP2, UGT1A6, UHRF1, UMPS, UNC13D, UPF1, UQCC1, UQCRB, UQCRC1, UQCRC2, UQCRQ, URB2, URI1, UROD, USO1, USP10, USP11, USP14, USP16, USP5, USP7, UTP18, UTP4, VAC14, VAMP7, VAMP8, VAPA, VAPB, VASP, VAT1, VBP1, VCL, VCP, VCPIP1, VDAC1, VDAC2, VDAC3, VGF, VIM, VPS26A, VPS26B, VPS35, VPS4A, VPS72, VTA1, VTI1B, VTN, VWA8, WASF2, WASL, WBP11, WBP2, WDFY1, WDHD1, WDR1, WDR11, WDR18, WDR36, WDR43, WDR48, WDR55, WDR70, WDR74, WDR76, WDR77, WDR91, WIPF2, WIZ, WRAP73, WTAP, XAB2, XPNPEP1, XPO1, XPO5, XPOT, XRCC1, XRCC5, XRCC6, YAP1, YBX1, YBX3, YIPF4, YLPM1, YME1L1, YTHDC1, YTHDF1, YTHDF2, YWHAB, YWHAE, YWHAG, YWHAH, YWHAQ, YWHAZ, ZBTB7A, ZC3H14, ZC3H15, ZCCHC3, ZFP91, ZFPL1, ZFR, ZHX2, ZMYND11, ZNF207, ZNF24, ZNF326, ZNF346, ZNF384, ZNF428, ZNF462, ZNF512, ZNF598, ZNF609, ZNF706, ZNF768, ZPR1, ZRANB2, ZYX

Column: mmc6.xlsx-DeeProM_Tissue-level_Drug-Unnamed_5
Caption: media, and the average replicate correlation (see STAR Methods for more details) (Figure 4A, **Table S5**)  Table S5. Drug-protein and CRISPR-protein association analysis, related to Figures 4 and 5
Genes (95): AASDHPPT, ACOX1, AK1, ARHGDIA, ATP6V0D1, ATXN10, CAP1, CDC5L, CEP170, CKAP5, COX5A, CPNE1, CSNK1A1, CUL3, CYP51A1, DDX17, DHTKD1, DNAJB11, DNAJB12, DUSP3, ECI1, ELOB, ELOC, EMC7, ERLIN1, HK2, HNRNPC, HNRNPK, HSPA8, IPO7, KIAA2013, LAMB3, LEMD2, MAGED2, MAT2A, MCM6, MCMBP, MKI67, MRPL38, MRPL43, MRPL53, MYH10, NDUFB4, NKRF, NUP107, NUP153, PAFAH1B3, PEBP1, PICALM, PNN, PNPT1, POLR2C, PPIH, PRKCSH, PRKDC, PRPF19, PRPF31, PTPN11, PTRH2, PUS7, RBM39, REXO4, RPL12, RPL23, RPL24, RPL29, RPL32, RPLP2, RPS14, RPS21, RPS5, SACK1H, SAE1, SGTA, SLC25A5, SLIRP, SMARCC1, SMNDC1, SND1, SRP14, SSR3, STIM1, STX6, SUCLG1, TALDO1, TBCA, TCEA1, TM9SF2, TPR, TRIM28, TXNDC12, UBA2, UBAP2L, UBE2I, ZMYND8

Column: mmc6.xlsx-DeeProM_Tissue-level_CRISPR-Table_S5_Drug-protein_and_CRISPR-protein_association_analysis_Related_to_Figure_4_and_Figure_5
Caption: media, and the average replicate correlation (see STAR Methods for more details) (Figure 4A, **Table S5**)  Table S5. Drug-protein and CRISPR-protein association analysis, related to Figures 4 and 5
Genes (38): AGPAT1, ASCL1, BCL2, CCNE1, DOCK5, EBF1, ESR1, FERMT1, FGFR1, FLI1, FOXA1, GAB1, GATA3, HAND2, HNF1A, ISL1, KIDINS220, KLF5, LDB1, MDM4, MYB, MYCN, PAX5, PHOX2A, PHOX2B, PPM1D, SIAH2, SOX10, SOX11, SPDEF, SPI1, STAT3, TCF3, TFAP2A, TP63, TTC7A, XPR1, ZEB2

Column: mmc6.xlsx-DeeProM_Tissue-level_CRISPR-Unnamed_2
Caption: media, and the average replicate correlation (see STAR Methods for more details) (Figure 4A, **Table S5**)  Table S5. Drug-protein and CRISPR-protein association analysis, related to Figures 4 and 5
Genes (750): AARSD1, AASDHPPT, ABCD3, ABCE1, ABCF1, ACAD9, ACADVL, ACAT2, ACLY, ACOT7, ACP1, ACTR1A, ADD1, ADH5, AFG3L2, AGPS, AHCTF1, AHSA1, AIFM1, AIP, AK1, AKAP1, AKR1A1, ALDH9A1, ALDOA, ALYREF, ANP32A, ANP32B, ANP32E, ANXA7, AP2A1, AP2B1, AP2M1, APEH, APEX1, API5, APRT, ARHGAP1, ARHGDIA, ARHGEF2, ARPC1B, ATG3, ATP1A1, ATP1B3, ATP5F1A, ATP5F1B, ATP5F1C, ATP5ME, ATP5PB, ATP5PO, ATP6AP2, ATP6V1A, ATP6V1C1, ATP6V1E1, BAG6, BCCIP, BCKDHA, BRD4, BRK1, BSG, BTF3, C8orf82, CACYBP, CAD, CALR, CAND1, CANT1, CAP1, CAPN1, CAPRIN1, CAPZA2, CAPZB, CARHSP1, CBFB, CBR1, CBX8, CCAR2, CCDC124, CCDC6, CCDC86, CCS, CCT2, CCT3, CCT4, CCT5, CCT7, CCT8, CDC37, CDC42, CDC5L, CDK1, CDK5, CDKN2C, CDV3, CEP170, CFL1, CHAMP1, CHP1, CHTOP, CIAPIN1, CIRBP, CKAP5, CLIC1, CLIC4, CLPB, CLTA, CLTB, CMPK1, CNBP, COASY, COPB2, COPE, COPS4, COPS6, COPS8, CORO1B, COX5B, COX6B1, COX6C, COX7A2, CPNE3, CPSF6, CPT2, CSDE1, CSE1L, CSNK1A1, CSNK2B, CSTB, CTBP1, CTBP2, CTNNA1, CTPS1, CUL3, CUTA, CYB5B, DAZAP1, DBI, DBNL, DCAF7, DCTN1, DCTN2, DCTN3, DCTN4, DCXR, DDAH2, DDB1, DDI2, DDOST, DDRGK1, DDX17, DDX18, DDX21, DDX24, DDX27, DDX3X, DDX42, DDX47, DDX6, DHTKD1, DIABLO, DIAPH1, DIS3, DKC1, DLG1, DLST, DNAJA1, DNAJA3, DNAJB11, DNAJC11, DNAJC19, DNAJC7, DNAJC8, DNAJC9, DNASE2, DNM1L, DPP3, DPY30, DRAP1, DSTN, DTD1, DTYMK, DUT, DYNC1H1, DYNC1LI1, EBNA1BP2, ECHS1, ECI1, ECPAS, EEA1, EEF1B2, EEF1D, EEF2, EFTUD2, EIF2B3, EIF2S1, EIF2S2, EIF3A, EIF3B, EIF3D, EIF3E, EIF3F, EIF3I, EIF3K, EIF3M, EIF4A1, EIF4B, EIF4E, EIF4G1, EIF4H, EIF5, EIF5B, ELOB, ELOC, EMC10, EMC2, EMC7, ENO1, ENY2, ERLIN1, ERP29, ESD, ESYT1, ETF1, ETFA, ETFB, EWSR1, EXOSC8, FAF1, FAM120A, FARSA, FARSB, FASN, FDX1, FEN1, FKBP2, FKBP3, FKBP4, FLYWCH2, FTSJ3, FUBP1, FUS, FXR1, FXR2, G3BP2, GAA, GANAB, GAPDH, GART, GATAD2A, GATAD2B, GDI1, GDI2, GGCT, GGH, GIPC1, GLO1, GLOD4, GLRX3, GLUD1, GMPPB, GNAI3, GNAO1, GNL1, GNL3, GNPNAT1, GOLGA3, GOLGB1, GOT2, GPHN, GPS1, GPX1, GRB2, GRPEL1, GRSF1, GSPT1, GSS, GSTO1, GUK1, HADHA, HAGH, HCCS, HCFC1, HDGF, HDGFL2, HDLBP, HEATR1, HEBP1, HEXA, HGS, HIBCH, HINT1, HMGB1, HMGB2, HMGB3, HMGCL, HMOX2, HNRNPA0, HNRNPD, HNRNPK, HNRNPU, HPRT1, HSD17B4, HSP90AB1, HSP90B1, HSPA8, HSPA9, HSPD1, HSPE1, HUWE1, IARS2, IDH1, IDH3A, IDH3B, IDH3G, ILF2, ILKAP, IMPA1, IMPDH2, IPO4, IPO5, IRGQ, ISOC1, ISOC2, ITPR3, KDM1A, KEAP1, KIF11, KIF2A, KIF5B, KLC1, KPNA2, KPNA6, KPNB1, LAMB3, LAMTOR1, LAP3, LARP1, LARP4, LASP1, LDHA, LEMD3, LIG3, LMAN2, LRPAP1, LRPPRC, LRRC47, LSM3, LUC7L3, LYAR, LZIC, MAP2, MAPK1, MAPRE1, MBD2, MCCC1, MCCC2, MCM2, MCM4, MCM5, MCM6, MCM7, MCMBP, MDC1, MDH1, MECR, MESD, METAP1, MINPP1, MIPEP, MKI67, MLEC, MOGS, MORC2, MPHOSPH10, MPRIP, MRPL11, MRPL49, MRPL53, MRPS31, MRPS34, MRPS35, MTA1, MTPN, MTX1, MYH10, MYO5A, NAA15, NADK2, NAE1, NANS, NAP1L1, NAPA, NAPG, NASP, NAT10, NCAPD2, NCAPH, NCBP1, NCLN, NDUFA13, NDUFA2, NDUFA6, NDUFB4, NDUFS1, NDUFV1, NFS1, NGDN, NIPSNAP2, NME1, NMT1, NOL6, NOLC1, NOP2, NOP58, NPEPPS, NSF, NTPCR, NUCB1, NUCB2, NUCLEOLIN, NUDC, NUDT5, NUDT8, NUP107, NUP153, NUP155, NUP205, NUTF2, OLA1, OSBP, OTUB1, OXA1L, P4HA2, PACSIN2, PAFAH1B2, PAFAH1B3, PAICS, PAIP1, PAK2, PAPSS1, PARK7, PCBP1, PCBP2, PCMT1, PDAP1, PDCD11, PDCD5, PDHB, PDIA3, PDS5A, PDXDC1, PDXK, PEA15, PEBP1, PES1, PFAS, PFDN1, PFDN2, PFDN5, PFDN6, PFN1, PGD, PHF6, PICALM, PITPNB, PKM, PMPCA, PMPCB, PMVK, PNPT1, POGZ, POLD1, POLR2H, PPA1, PPAT, PPIA, PPID, PPIH, PPM1G, PPT1, PQBP1, PRKCSH, PRMT5, PRPF19, PRPF31, PRPS1, PRRC2C, PSMA2, PSMA3, PSMA5, PSMA6, PSMA7, PSMB2, PSMB4, PSMB5, PSMB7, PSMC1, PSMC2, PSMC3, PSMC4, PSMC5, PSMC6, PSMD1, PSMD11, PSMD13, PSMD2, PSMD4, PSMD6, PSMD7, PSME1, PSME2, PTGES2, PTGES3, PTMS, PTRH2, PUF60, PWP1, PYCR1, RAB10, RAB2A, RAB5B, RAB5C, RAB6A, RAB9A, RAD23A, RAN, RANBP1, RANBP3, RANGAP1, RBBP4, RBM12, RBM14, RBM34, RBM39, RCC1, RDH13, REXO4, RFC2, RFC3, RGS10, RMDN1, RNASEH2A, RNF2, RPA1, RPA2, RPA3, RPL11, RPL12, RPL14, RPL17, RPL23, RPL23A, RPL24, RPL31, RPL5, RPLP2, RPN1, RPN2, RPS13, RPS14, RPS18, RPS2, RPS20, RPS21, RPS25, RPS28, RPS29, RPS3, RPS5, RPS6, RPS7, RRP9, RRS1, RSL1D1, RTCB, RTF1, RUVBL2, SACK1H, SAE1, SAFB2, SAMD1, SARS2, SART3, SCAMP3, SCFD1, SCRN1, SDC4, SEC16A, SEC24C, SEC31A, SERBP1, SF1, SFXN1, SH3BGRL, SH3GLB1, SKIC8, SLAIN2, SLC1A5, SLC25A5, SLC39A10, SLIRP, SMARCA4, SMARCA5, SMARCB1, SMARCE1, SMC2, SMC4, SMS, SNAP23, SNRNP70, SNTB2, SNU13, SNX1, SNX27, SNX3, SNX6, SORD, SPAG9, SPCS2, SPTAN1, SPTLC1, SRI, SRM, SRP14, SRP54, SRP72, SRPRB, SRRT, SRSF1, SSR1, SSR4, SSRP1, STIP1, STMN1, STRAP, STX16, SUB1, SUCLA2, SUCLG1, SUGP2, SUN2, SUPT16H, SUPT4H1, TALDO1, TATDN1, TBCA, TBCB, TBCC, TBCD, TBL2, TCEA1, TCOF1, TCP1, TFRC, THOP1, THYN1, TIA1, TIMM13, TIMM50, TIPRL, TK1, TKT, TLN1, TM9SF3, TM9SF4, TMCO1, TMED10, TMED4, TMEM109, TMEM214, TMEM245, TMOD3, TMX1, TMX3, TNPO1, TOMM70, TOR1A, TOR1AIP2, TOX4, TP53BP1, TPD52, TPI1, TPP2, TPR, TPT1, TRAP1, TRAPPC3, TRIM25, TRMT112, TSLIG3A, TSN, TTC1, TTLL12, TUBA1C, TUBB, TUBB2B, TUFM, TWF2, TXLNA, TXNDC17, U2AF2, UBA1, UBA2, UBAP2, UBAP2L, UBE2A, UBE2C, UBE2I, UBE2K, UBE2L3, UBE2M, UBE2N, UBE2T, UBXN1, UBXN4, UFC1, UFL1, UGP2, UQCRB, UQCRC1, UQCRC2, USP14, USP5, VBP1, VDAC1, VDAC2, VDAC3, VPS35, VWA8, WBP2, WDR1, WDR18, WDR43, WDR55, WDR74, XPO1, XRCC5, XRCC6, YAP1, YBX1, YWHAB, YWHAE, YWHAG, YWHAH, YWHAQ, ZC3H15, ZFR, ZNF326, ZRANB2, ZYX
